Paper: PMC11065703 (part 2 of 4)
Gene lists read by software from the paper's tables and supplementary files (Rummagene). Names were converted to human gene symbols, whatever the organism studied; row order is not kept.

Column: 401_2024_2727_MOESM15_ESM.xlsx-S12-Unnamed_18; 401_2024_2727_MOESM15_ESM.xlsx-S12-Unnamed_45
Genes (2304): RNF150, CHST15, DIP2C, OXR1, EMSY, PPP4R3A, KMT2A, MAVS, WNT2B, CTSC, YTHDC2, ANP32A, C1QA, BTBD1, KCNQ3, TRAK1, STX7, SLCO2B1, FNDC3B, IQCB1, CCNT2, STK10, ABI2, TMEM156, NHSL1, ROCK2, RALGAPA2, MDN1, PIK3C2A, ETV5, L3MBTL4, AP1G1, DNAJB6, ARL6IP5, TTC7B, NSMCE2, CARD8, IL1RAPL1, SLC2A3, KIF16B, ZKSCAN1, LARP4, ADAM28, CALM1, HM13, SCAMP2, NRXN3, DOCK4, ARHGAP5, MSRA, VASH1, PDE3B, MAPK8IP3, TAL1, ARHGAP24, SFPQ, ABCA1, SAMTOR, NFX1, APMAP, ZNF431, CUL4A, RAPGEF2, PELI1, CLCN5, ASXL1, ANO6, LMBRD1, KDM4C, RPS19, RHBDF2, CEP350, ZNF652, CCSER2, MAP2K4, FCGRT, KIDINS220, PDXDC1, HK2, TRIM22, EFR3A, RUBCN, UBR3, A2M, ZNF609, ANKRD11, KPNA3, MSI2, TPR, MYO9A, MYO15B, GPM6A, MSH3, C1QB, NRP2, RPRD1A, TJP1, UGP2, GPR34, SPECC1, ARHGAP12, NLRC5, XAF1, AUTS2, TRIP11, RPRD2, PGM5, IQGAP1, TMEM131L, DARS1, RC3H1, KCNIP1, SPTLC2, ZFYVE16, TANC2, AP2A2, SEMA4D, LYPLA1, TM9SF3, FEZ2, SCAF8, TNFAIP8, HSD17B4, ZFP36L2, LDLRAD4, EPC1, TMEM51, PDCD6IP, SEC24B, GLG1, ARHGAP6, OXSR1, MAPK8, ACSL1, NUMB, HP1BP3, CD74, MYOF, RPS8, MAP3K2, PTMA, APPL1, HNRNPH3, MRTFB, DENND5A, CDKAL1, STK32B, AFF4, USP33, DLG1, RAB3GAP1, HLA-B, FTH1, GDAP2, PPP3CA, RAB6A, ADK, AMPD3, NBPF1, DNAJC5, ATAD2B, UBE2E2, XIAP, FAM149A, ZFR, KLHL6, IGF1R, RAPH1, RPS6, GCC2, ALPK1, ZNF91, FKBP15, SPRED2, APOE, SRSF7, ZMIZ1, ZDHHC14, ATXN7L1, TYROBP, PHACTR4, FOXO3, ATRX, HMBOX1, CEPT1, GPRIN3, TGFBR1, NUBPL, CAST, SRRM2, RBBP6, KIF5B, RCOR1, PCMTD1, PLSCR1, PHACTR2, LRMDA, MEF2C, BRD4, SAMD8, OCIAD1, CPED1, CAMTA1, ITFG1, GTF2F2, TBXAS1, ZEB2, ATP10D, MBTD1, SECISBP2, AFF1, E2F3, RPS6KC1, TXNIP, ABHD2, ELMO1, STAT5B, FAR2, SAMD12, TGFBR2, CTTNBP2NL, NCOA1, LUC7L, TTC7A, RPL41, SGK3, NFATC2, SYTL3, FOXP2, PACSIN2, SNX9, HLA-E, SRSF5, UBE2D2, ARAP1, DPYD, WDR7, DAGLB, AFG2A, LARS1, NIN, ACIN1, BLTP3A, ACSL4, HNRNPK, ASAP1, ZNF718, TCERG1, PIK3CA, NRF1, RAB1A, CD300A, CPEB4, DCAF7, FAR1, RAP1GDS1, USP9Y, CHSY1, GAS6, FCGBP, CLEC16A, NEDD9, CTSS, NCOA7, NAP1L4, KMT2E, SACM1L, FOXN2, PUM1, SEPTIN7, RNF38, RAB28, EPC2, MCCC1, PUM2, TCF7L2, ARMH3, SPIDR, NFATC3, JAK2, TAPBP, NFIC, LENG8, HNRNPA3, DPH6, CHSY3, NUDT3, ZBTB20, LCP2, GOLM2, PLEKHA2, C1GALT1, MED27, HPS3, ADAM17, ARL15, KCNK13, ADIPOR2, CDC14B, RAB10, DNAJB14, LYN, RPS24, SIK2, PPHLN1, GNAI3, RAB8B, MIA2, FAM193A, RPL37A, SSH2, AGPS, LHFPL2, HSPBAP1, MAN2A1, IPCEF1, DENND11, RAB31, AEBP2, GCA, ARID3A, DENND1A, CGGBP1, JAK3, ARL5A, IKZF2, NRGN, STX12, PRKRIP1, SREK1, FGD4, RPS6KA1, WDR33, DHRSX, FOXK2, CHKA, ZBTB38, USP4, CTNNA1, AKNA, ARAP2, DENND4A, MEF2A, PRKCB, PRKACB, HTRA1, GAB3, SRGAP2C, JDP2, GPR107, UHRF2, CHM, EIF5B, PPP2R5C, MARCKS, ZNF710, GAREM1, IRAK3, LSM14A, HSPA9, USP40, HOOK3, PPP1R10, PIK3CB, ACSL3, ATP2B1, MPZL1, SLC15A2, CNOT4, RABEP1, SRSF11, ANXA4, CACNA1A, TMSB4X, LY86, NUMA1, VOPP1, CHD1, ME2, RGS10, BASP1, FRMD4A, SNX2, CDK5RAP2, SRPK2, PSMD1, HTT, KIF13A, DYNC1H1, APPBP2, CD53, NRIP1, MGST2, PARP8, TMEM168, CHORDC1, GRB2, ANKRD26, ZNF277, CSGALNACT1, ITGAX, TANGO6, SLC7A6, CPVL, GMDS, PUM3, NR2C2, SNX18, USP25, DMTF1, NCOR2, UVRAG, CAB39, RASSF3, FGGY, RAB12, PPP3CB, RTN1, SMURF2, PCBP2, RREB1, SDCBP, TMEM106A, CEP192, MCF2L, GDI2, ITGAV, USP7, MED13, ANKH, CMIP, SENP6, IL1RAP, SEL1L, USP32, SLC39A11, PDE7A, SECISBP2L, TTC17, PACS1, PPM1K, RNF19A, WDR41, LAP3, PDXK, VPS45, ARFGEF1, SIK3, CELF2, LRP1B, MFSD11, TTC13, MTR, ARHGAP25, SH3BGRL, NRG3, PADI2, DENND3, DCLRE1C, PLB1, ZNF644, NCK1, SPI1, GPATCH8, RSRC2, SRBD1, RTN3, TPP2, CLASP2, PNN, SNX24, KCTD12, FAM133B, SORL1, SEM1, MACROH2A1, TRAPPC9, AKT3, HELZ, CTNNB1, RNASET2, ARGLU1, PTEN, NOL8, SCARB2, KDM2A, MFSD1, DDX3X, SLC11A2, ARRB1, DEK, FCHO2, TAF1, MARCHF3, DIAPH2, PABPC1, TMEM245, RPAP2, ABHD18, KIAA1328, HECA, FBXL20, DPP10, RBMX, RPL11, CDK12, ZNF780B, SNX13, CCDC66, SOS1, MSR1, PDK3, FBXO11, ARID2, FLI1, TLR5, PNISR, ATP6V1C1, FOXJ3, DYRK1A, N4BP1, TCF25, DISC1, SBNO1, CACNA1D, IRAG2, MAP3K8, CSF2RA, MARCHF1, STRN3, IL4R, B4GALT1, OLA1, C1orf162, TIMP2, UBE2E1, TNS3, DIDO1, BCAR3, ESF1, BIN2, RAB3GAP2, RNF213, BCKDHB, RAC1, USP48, FMNL2, NBDY, LPAR1, SNCA, LILRB1, GRAMD1B, WAPL, LSAMP, SPIRE1, EPSTI1, PDS5B, TOP1, IL18, SEC24D, GPCPD1, FRS2, TAB2, CLINT1, PRRC2C, CD2AP, PHACTR1, BBX, GOLPH3, RANBP9, GIT2, TLK1, HSPH1, HCK, PAXBP1, MBNL2, NUP153, ARHGEF40, ELK3, PKN2, ITM2B, PSEN1, SRGAP2, P4HA1, ARHGAP26, CREB3L2, QSER1, RGL1, OSBPL8, ARMC8, RNF149, SLC2A13, ST3GAL1, R3HCC1L, LPCAT2, ECHDC1, LRPPRC, RBPJ, AGO3, RALY, SPOPL, MPRIP, PAPOLA, PRKCE, PTBP2, INPP5D, DDX46, SH3BP2, MTF2, NFE2L2, SLC25A37, SRFBP1, STK38L, GSN, SHPRH, SLC8A1, GRAMD1A, ZZZ3, SYK, INVS, TENM4, CCND3, SNRNP70, DOP1A, CPQ, INO80, DTNA, BTBD7, PIKFYVE, EYA3, DAP, NBAS, SYNDIG1, FBXO34, TRIP12, RECK, AOAH, PPP2R3C, MINDY2, WDPCP, ZNF33A, USO1, PRPF38B, XRCC5, ZDHHC17, PCNX1, AFTPH, MAX, CAMSAP2, RPTOR, VPS50, SLC2A9, MAN1A2, COMMD10, RUFY3, RTTN, HSP90B1, PTPN1, AIDA, AHCYL2, LRRC37A3, VPS35, NCOA6, XYLT1, ARHGAP18, PGK1, FLOT1, SLTM, RSF1, SYT17, ARL8B, ACACA, TMT1A, PTAFR, FOXN3, RTN4, SLC39A10, ZNG1E, MTHFD1L, SLX4IP, PRKAG2, TFEC, B2M, USP6NL, PIAS2, CFLAR, SF1, KYNU, HLA-A, SLC44A1, BCL6, DDX17, HIF1A, PPP6R3, KBTBD12, ZZEF1, CCNI, ACYP2, BCL2, RASSF2, CAPN7, INPP4A, RASSF4, LY96, BMPR2, INO80D, HERPUD1, PARP14, PRDM2, FRMD4B, MLLT10, VSIR, SAMSN1, LATS1, FER, CANX, OGA, SPPL3, ZNF280D, KIAA0319L, TOP2B, PDE4D, SPG11, ARHGAP22, RUNX2, SWAP70, ETNK1, RESF1, RAB14, DNM3, BIN1, PIK3R1, SKI, SAFB, CTTNBP2, BTBD10, PHC3, NCOA3, RIF1, VPS29, MCM9, SESN3, ENTPD1, PTPN18, SP100, TRPM2, RASA2, MIER1, MGMT, AP2B1, DMXL2, LARP4B, AP3B1, TRAF3, SNX6, ANKRD36C, BANP, TBCK, CMTM7, CRLF3, CBL, LIPA, NMT1, SUFU, ZMAT1, DDB2, ANO10, RNGTT, STARD13, OLR1, SCLT1, HERC3, CAPRIN1, DGLUCY, CTBP2, TMIGD3, CACUL1, CX3CR1, ANKRD36, PRKD3, ZNF638, MORC3, IKZF1, TSC22D2, TBK1, WSB1, TANC1, MIA3, CFDP1, DIS3L2, GNAQ, RUBCNL, UBE2G2, TCF12, HAVCR2, EIF2AK4, NPC1, NRXN1, ZNF516, RCBTB2, CMSS1, CCDC7, FBXW11, FHIT, RCC2, RDX, ZFX, ARHGAP27, ZC3H13, RAP2A, MLXIPL, HERC1, RNF217, HLA-DMB, ARHGAP31, SLC4A7, CPLANE1, EIF4G3, SYT1, LAT2, PREX1, MAGI3, SPP1, SNX27, MACF1, MTSS1, ZFHX3, RNF13, SCAPER, POU2F2, USP15, PTBP3, MKLN1, EDA, RNF111, SPPL2A, RSBN1L, MAP2K1, ZNRF2, RYR1, MED15, EPG5, CYTH1, DNAAF9, DHX9, EIF2AK2, KDM4B, IL6R, CEP85L, HDAC4, SLC35F5, ADAP2, RBM25, XKR6, DOP1B, AQR, BIRC6, MAPKAP1, SKIL, RLF, ZNF800, YAF2, LRRK2, ARID5B, TRIO, PTAR1, TAF3, NABP1, MLLT6, IGSF21, CDC14A, N4BP2L2, MGA, TBCD, TAF1D, EIF1, ZNF618, RSRP1, SLC38A2, RIN3, TRANK1, SKIC3, KIF1B, RGS1, ADAR, ZNF292, ZMYND11, TSPAN14, ANAPC16, NFAT5, ETS2, GNB4, CYLD, KLF3, WBP1L, MYO5A, BNIP3L, FAM168A, TET2, MYO9B, ELL2, CHFR, TPK1, TRPC4AP, OSBPL1A, LRCH3, TNFSF13B, SEPTIN6, CWF19L2, HNRNPM, APLP2, MAP3K14, COMMD1, UBE3A, SRGN, TGFB1, NRDC, TBC1D15, GPX1, AAK1, ZXDC, ZNF654, ATP11C, STXBP5, PILRA, SMARCA2, SRGAP3, PTK2B, SP140, TRAPPC8, MBTPS1, RNASEH2B, PPM1L, ARIH1, HERC4, SPNS2, KIAA0232, CLEC7A, UST, PRMT2, PLAGL1, GSK3B, R3HDM1, RPL28, CAPZB, SLC25A36, YWHAZ, TYMP, DOCK8, RAP1B, DNAJC7, PPP2R2A, ATXN10, CBFA2T2, TM9SF2, MAGI2, ZRANB2, NDFIP1, ULK4, NBEA, TTC27, SMURF1, DICER1, ZNF106, CDK13, TUBA1B, ZFC3H1, STAG2, ZFAND6, EEFSEC, KCNQ1, ZNF438, APBB1IP, XPR1, CD14, RNF115, AGFG1, WDR20, ROCK1, RABGAP1L, CDK6, H2AC6, CHCHD3, JARID2, TNRC6A, MAP1B, CREB1, IL13RA1, KIAA0930, EP400, GPBP1L1, TUBGCP3, ADAM9, LRRTM4, PTPRC, EPB41L3, HNRNPDL, CTNND1, RFX7, REV1, TRRAP, MGAT1, KTN1, IRF8, SOAT1, CCM2, ARFGEF2, INTS6, UIMC1, PSMA1, NSRP1, ATF6, PPARD, CLU, MANBA, PDE8A, DLGAP1, MAP4K5, SUSD6, DLG2, GLCE, MAPK14, NCOA2, TMEM65, SRSF4, TGOLN2, U2SURP, PANK2, CTNNBL1, LAPTM5, TTC14, HRH2, TRIM44, RASA1, ANKRD10, ZC3H7A, RGS12, CNOT2, UBXN7, NSF, STRN, KAT2B, CLOCK, ZC3HAV1, GLDN, CEP170, CAMK1D, YWHAG, MAT2A, ATP6V0A1, MARCHF6, MAP4K4, FAF1, XPO6, NSL1, ATM, SLC38A9, HLA-DRB1, BICD1, C3, RSU1, KLHL18, ABHD3, BTRC, MTDH, LUZP1, TBCA, CAP1, CYB5R4, PITPNB, CLIP2, AP1B1, BRAF, SNX29, EP300, ARRB2, RAB11A, RPS2, LINGO1, ADD1, PRKDC, TLE4, NEDD4L, MYO1E, HLA-DRA, NEK1, ITGB2, PIP5K1A, PAN3, CSNK1D, KIF2A, PTPRE, ZBTB1, HSP90AA1, CLSTN1, ZNF24, RNF144B, CLEC2D, ANKRD17, PCCA, CREBRF, TRA2B, RBFOX1, MAPK1, PPP1R12B, ZNF451, SLC11A1, STK24, ITPK1, ATP9B, ATG10, JMJD1C, PTK2, TYW1, NR3C1, OSTF1, COLGALT1, CDC27, DNM2, IFNAR1, NSMAF, ZNF846, TRIM14, KANSL1, UBR5, ZFP36L1, ATXN1, NKTR, KLHDC10, ARHGEF12, STAB1, TLR2, DEPTOR, PLD3, MAP3K5, CRK, GNAI2, CTSB, FOXO1, EPS15, ADGRE2, POU2F1, STAM2, EPB41, MBD4, IFNGR1, THRB, SPARCL1, SORT1, SLC23A2, NEK6, SH3RF3, WDR26, SDK1, TUT7, ERBIN, KDM6A, TRAPPC12, PARN, CHD7, ACTB, ATP1B1, CYBA, UBE3C, SP3, GANC, RBM33, GAA, MAGI1, CUL1, NGLY1, C1QC, WAC, RIC1, PAK2, ARID4B, DOCK3, SIPA1L1, STAMBPL1, KHDRBS1, UBXN4, CYFIP1, RBM47, ANK2, LRRFIP1, TMEM260, TRIM38, UBAC2, TMBIM6, SERF2, PWWP3A, VRK2, SPATS2L, FBXW4, YWHAE, CARMIL1, LCP1, FOXK1, ADPGK, CORO1C, MAP3K4, RHOT1, TLN2, MAML3, PJA2, UBE2B, NSD3, LONP2, NAV2, SAT1, MARK3, VWA8, PEBP1, MDM4, ITGAM, EML4, MAN1C1, PICALM, STAG1, VGLL4, KDM2B, PPP3CC, SLC30A9, MAP4, LRP1, PELI2, SNAP25, RPS11, UBA6, RB1, EHBP1, IPO7, TMCC3, ZFAND3, TLK2, CENPP, TBC1D1, S100Z, SLMAP, CNOT6L, YLPM1, POM121, ANKRD13D, TBL1XR1, RERE, EVI5, SETD3, STAU2, DCAF5, KPNA4, UBE2D3, ADGRB3, ZSWIM6, FTL, WNT5A, RAP1A, SKAP2, TM7SF3, FTO, SMARCAD1, RNF145, CD81, UBE2K, BAZ1B, LYPLAL1, AVL9, NUCKS1, AGPAT3, DHRS3, SUCLG2, DELE1, TTC28, ARB2A, IKBKB, MARCHF7, CWC27, GRID2, PPP1R21, PLCL2, TMEM181, URI1, ARHGAP17, PPP1CB, TAX1BP1, CREBL2, PRKCD, CRADD, CCDC88A, ARHGEF6, STX8, ATF7IP, PTPRM, TBC1D2B, PTPN2, MED13L, SLF2, SETBP1, XRCC4, KANTR, FNIP2, GALNT1, SLC12A6, SRGAP1, EEIG2, RAB2A, DHTKD1, BLTP3B, SUMF1, PHF3, THOC1, UPF2, ATG16L2, IFNGR2, CBR4, NCOR1, CUL5, MITF, PARP4, LUC7L3, PCED1B, MBP, ANKRD13C, BABAM2, RHOQ, REL, NUFIP2, DNMT3A, TIAL1, CSF3R, ATR, NPL, PPIG, NPEPPS, KAT6A, CLK1, ACTR2, GRK3, TPCN1, PIGN, TNPO3, TUT4, ITPR1, NPTN, PKM, FNBP1, BRWD1, KLC1, UTY, PRKN, AKAP9, LPGAT1, PIK3C3, FUS, OGFRL1, ERP44, CSPP1, CHD9, ADCY7, VMP1, WASF2, ARHGEF11, RAF1, COA1, FAM135A, PSAP, ATG7, OSBPL9, GATAD2B, LPIN2, RPL37, FGD2, DDX60L, WDR70, VPS13B, MERTK, TANK, TET3, MYSM1, GON4L, SH2B3, MYH9, SPEN, VPS54, CTSH, VSIG4, UBE2O, INTS10, TBC1D8, TAOK1, RASGEF1B, AMD1, EDEM3, DST, ITSN2, TAPT1, STIM1, FBXO42, LMF1, NAP1L1, PARP9, CDC42SE1, LIMK2, PRKX, SETX, CAPZA2, SNX3, PPP2R2D, KCMF1, JAK1, TRA2A, IRF2, BCAS3, ABCC5, GAK, ATP13A3, CREG1, ZNF518A, FMNL1, ABR, UBC, CYRIB, FARP1, CPM, KLHL24, PACS2, SENP7, RASAL2, KATNBL1, IWS1, FAM120A, SERTAD2, KLF6, XRN2, CCDC91, WDFY2, PTTG1IP, ATE1, LNPEP, ARHGAP32, REPS1, ACBD6, DTNBP1, TTBK2, FARS2, RPS3, ERC2, CERS6, SCFD1, GTF2I, PDS5A, ARHGAP15, PRR14L, ATP2A2, CERT1, FAM13A, ASPH, PIP5K1B, SH3KBP1, ZNF124, DIP2A, P2RX4, ATP6V1B2, NAIP, HDAC9, DAP3, HIBCH, ATP2C1, BAZ2B, RASA3, ST6GAL1, EXOC1, HSPA1A, LCORL, NLK, UGCG, BMP2K, SHOC2, HSP90AB1, CCNH, SEPTIN2, PRIM2, GAB2, MMP24OS, PTPN12, IBTK, PALD1, PLP1, HDLBP, SETD5, GLS, SPAG9, ZNF148, DDX24, PSME4, CEP128, SMAD3, MARK2, EPN2, GNA13, RPS6KA3, TBC1D9, ECPAS, USP8, STAT6, ABCC4, VTI1A, DOCK11, NEMF, BMPR1A, RCSD1, SH3RF1, SESN1, CNOT1, EXT1, RBM39, CD163, HNRNPU, ALG13, STK3, MLXIP, KLHL8, PSPC1, EXOC2, GATAD2A, EIF2B3, FBXL4, KRCC1, KHDRBS3, ST8SIA4, HNRNPR, NOTCH2, EHBP1L1, ARHGEF7, BHLHE41, LRCH1, STIM2, NPAS3, ZMAT3, SBF2, DCTN4, HEATR5B, HECTD2, ERGIC1, GPR155, ATP6V1H, SNX1, EGLN1, MOB1A, CSF1R, PAFAH1B1, MAML2, TPT1, EIF3H, AMBRA1, CSMD1, SPRED1, ASCC3, GPATCH2, TMEM163, CADPS2, THADA, CYTH4, PIBF1, CDK17, MTCL2, PRKCH, RYBP, STK17A, UBE2E3, BDP1, POGZ, SOS2, CARD11, RALGAPB, ARHGDIB, MICU3, SF3B1, UBAP1, PTPRD, AKAP10, RPL14, TCF4, DIP2B, SERINC1, CLASP1, R3HDM2, ANOS1, ZMYM2, OGT, VPS13D, SARAF, SCFD2, NLRP1, CHD8, SEC62, ELOVL5, DOCK2, TASOR, ZCCHC7, SEC31A, KDM5A, TBC1D12, MKNK1, CNTLN, TMSB10, HCLS1, TMC8, MCPH1, PPIP5K2, MBD5, FGD3, AHI1, CASK, GALNT7, SIRPA, PLCL1, PDGFC, ZNF83, ATG4C, RASSF8, B3GNT5, STX18, TASOR2, HECTD1, SUPT3H, LCOR, PBX3, PHF21A, SERPINB6, ARPC2, WNK1, EIF3A, EIF5, NUAK1, TTC3, DRAM2, CPEB3, DTNB, PPP1R12A, AUH, TMLHE, HECTD4, CD4, CREBBP, MVB12B, FMN1, PARVG, PRP4K, MAP2K5, MAPRE2, BOD1L1, H3-3B, FYB1, UBQLN1, TUG1, MCM3AP, ATXN2, ABI1, CD58, BMAL1, DNAJC13, WASHC4, MGAT4A, BCAT1, TIAM2, MIS18BP1, PHYKPL, CDC42, TCF20, SLC38A10, MIB1, APAF1, ANKRD12, CIITA, FGFR1OP2, PPP2R5E, TENT2, ST6GALNAC3, ARHGAP21, CHPT1, TNRC18, NOL4L, PDSS2, GPD2, ELF2, RACK1, CLIP1, MON2, ATP6V0E1, ADNP, SLC2A5, STK4, RNMT, SMYD3, UBE4B, SCIN, RCOR3, ACTG1, EHMT1, PRPF40A, RALGAPA1, SFT2D2, TMCC1, SAMD9L, RFX3, ARL17B, GAS7, IGF2R, TMEM165, FCGR3A, CCNY, PSD3, SEC22A, FUT8, SEC63, DENND4C, AOPEP, RPS6KA5, VPS8, SIL1, EEA1, FNBP4, CHN1, CELF1, PI4KA, ASAH1, NAA25, STXBP3, WDFY4, PURA, TLR1, C2CD5, PHC2, HIPK2, LRRK1, NASP, UBASH3B, SMARCC1, KLHL5, ZDHHC21, BBS9, COP1, FMNL3, SYNRG, LRBA, FCGR1A, ELP4, DPP8, SLC20A2, ERC1, ULK2, PPA2, SPATA6, SMAD2, PIP4K2A, PPP6R2, ATF7IP2, TBC1D22A, ABL1, HNRNPC, EVL, ANKS1B, EPS8, KMT2C, GLCCI1, TMEM117, VPS53, GSAP, IFI16, UBE2R2, CDYL, RBM26, RYK, GPHN, LAIR1, ATF2, TRAPPC10, GALK2, WDR11, DOCK10, GPATCH2L, SLC25A13, NNT, YEATS2, KLHL2, DCAF10, VEZT, MTREX, BTBD9, UBN2, GLUL, GOLGB1, LGALS9, ARSB, CNTRL, SHTN1, SMAP2, RPL19, PPP4R3B, APP, GCNT2, RAD51B, NSD2, AIG1, ABL2, ANKS1A, GGNBP2, OFD1, MICU1, SMG1, MYCBP2, DSCAM, RNF216, FAM13B, HS3ST4, CDC42BPB, SAMHD1, WWP2, TMEM131, EXOC6, QTMAN, IRS2, PRKAR2A, KCNIP4, SUGP2, CDC42SE2, CYTH3, SON, KPNB1, N4BP2L1, SGPP1, ADGRG1, PAG1, DOCK5, MRTFA, ICE1, MAN1A1, CHD2, DOCK7, FBXL17, SERPINB9, MAP3K3, PIK3AP1, SRRM1, SFMBT2, SPIN1, TRPS1, SS18, ZNF236, WWC2, GRK2, ZNF217, VPS41, COPA, RAPGEF1, CIRBP, YPEL2, PLEKHA5, TBC1D16, FNDC3A, DPYSL2, IL10RA, RPL5, MS4A6A, TBC1D5, BLNK, LINC02798, HMGB1, PHF20L1, NEK10, NCKAP5, PAK1, UGGT2, LIMS1, NUP42, ABHD12, PFKFB3, GOLGA4, CSNK1A1, NFKB1, DNAJC1, TAF15, ARID4A, FBXL5, SMC5, ANKRD44, NF1, UBL3, BPTF, CCDC50, USP24, GAPDH, MAP4K3, HIVEP3, RPL13, SETD2, DENND6A, HYCC2, EIF4A2, SPG7, DEF6, ACTR3, FAM120B, KIF13B, YTHDC1, PCNX2, ELF1, KDM3B, USP53, WDFY3, DCAF6, EPB41L2, VPS13C, IMMP2L, PDK4, SCMH1, C6orf62, APPL2, MYO1F, TRAF3IP3, ERCC6L2, SNX14, BICRAL, KDM7A, CLTC, ATXN3, COG5, NHLRC2, CDC73, ATP8B4, MAP3K1, LYST, CLCN3, KCNMA1, CEBPB, PBRM1, NBEAL1, BCLAF1, GNG7, PIK3CD, ZEB1, QKI, TNFRSF1B, ZMYM4, SLC1A3, CTDSPL2, MFF, GALNT11, RAP1GAP2, PRKCA, SOCS6, PITPNC1, BCL2L1, USP10, ETV6, C9orf72, POLK, MPHOSPH8, HIPK3, PPP4R2, LPP, PIK3R5, ST3GAL6, CAMK2D, METTL15, SSH1, PLEKHO1, ZBTB35, P2RY12, TNKS, PCNX4, HK1, NT5C2, NAA16, PRAM1, MICU2, ZNF706, MECP2, WIPF1, TMOD2, RHBDD1, USP22, FXR1, MBNL1, LARGE1, ASH1L, TIAM1, MIOS, TBC1D14, CUL3, SP110, SMCHD1, PLXDC2, HNRNPD, MOB1B, PYGL, ALCAM, SIRPB2, SDCCAG8, GPBP1, SCP2, EEF1A1, IL6ST, XPO1, UBR4, BNC2, ACAP2, CHST11, GNB1, CMTM6, LMBR1, ARHGEF10L, HUWE1, OS9, WDR37, NAALADL2, RBM6, PHKB, AKAP13, KPNA1, PPFIA1, ENOX2, ARHGEF2, SERGEF, LST1, ZMYND8, SFSWAP, ITPR2, PTGES3, MAF, LARP1, CMKLR1, TNKS2, CADM2, USP34, PLCG2, USP3, ANKIB1, MGAT5, TFCP2, PKD2, FOCAD, ATP11A, SMAP1, P3H2, PTPRA, AXL, ARMH4, BRWD3, MTMR3, RPS6KA2, SH3TC1, GNPTAB, DHX15, SEC14L1, HLA-DPA1, PHIP, VAPA, TBC1D4, FRYL, STRBP, CEBPD, XPO4, NIPBL, HNRNPA2B1, SLC9A9, CSNK2A1, PLA2G4A, AKAP11, USP47, KDM3A, USF2, LPAR6, ANAPC5, KMT5B, DCP2, TDRD3, ATRN, PTPRJ, LRRFIP2, ATP2B4, CTSZ, RAD23B, ASXL2, NR3C2, CAMKMT, CDK19, MBD2, MACROD2, RALGPS2, SGK1, MXD4, KAT6B, DNM1L, PLCB2, UBR1, NIBAN1, WWP1, SNAP23, SGMS1, ACER3, GLB1, PLD1, TPM3, RBMS1, IL17RA, RUNX1, TRIM33, GBF1, UBE2H, SMG6, CYRIA, PHF20, G3BP1, RB1CC1, SSBP2, BTAF1, RSRC1, FCHSD2, CSDE1, NFYC, ARID1A, P2RX7, RABGAP1, PITPNA, CHD6, HPGDS, COTL1, PDE4B, ARHGAP45, RPL8, THRAP3, SLA, CDK8, MDM2, JAZF1, ATP11B, UTRN, ZNF562, OSBPL3, RBM5, CST3, GARNL3, NAA15, CHIC2, XRN1, NSD1, VPS35L, MAST3, ADAM10, RANBP2, SAMD4A, GBE1, ALOX5, SLC26A3, ARHGAP35, ZNF254, CYBC1, RNF130, RPLP1, PHTF2, STT3B, GAB1, GNAS, STX6, GALNT2, NRP1, MTMR14, TRIM56, UBR2, YY1, NDUFS1, SIPA1L3, PIAS1, CKB, HERC2, APBA1, EXOC4, ITCH, ARIH2, SLC10A7, DMXL1, KANSL1L, DYM, OPA1, ATP1A1, SCAF11, CUX1, SIGLEC10, TM6SF1, ARFIP1, PHF14, AGTPBP1, ITGB5, ERICH1, STAU1, MORF4L1, ERI3, RAB7A, BRD10, RAB39A, METTL21A, VAV1, HNRNPH1, SCARB1, MTMR10, TNFRSF1A, CPSF6, TNPO1, PCDH9, SRGAP2B, SND1, FIG4, ANKFY1, RPS9, MTUS1, NUP214, DDX21, KDM1B, GGA2, OGDH, PCM1, UBXN2B, UBA3, PMS1, DDX10, OTULINL, BAZ1A, ITGA9, IREB2, FNBP1L, RICTOR, TAOK3, TRPM7, WWOX, PEAK1, YWHAB, NCKAP1L, ATG5, TMEM87A, CCNL1, RHOA, DHX36, TACC1, THOC2, CBFB, NUDCD3, NFIA, INSR, GAPVD1, ST3GAL5, CNTNAP2, REV3L, NEK7, CAPZA1, ZNF207, FUBP1, TLE3, FKBP5, RIN2, OSBPL11, STAT3, ARID1B, ANKMY1, TNRC6B, DYNC1I2, ZNF407, HAMP, DDX5, EXOC6B, LMO2, CNBP, CD86, DDX6, APC, DAAM1, DNAJC3, RASGEF1C, BACH1, GALNT10, EWSR1, IST1, RNPC3, FBXW7, SNX30, GIGYF2, PCF11, CCAR1, TMX3, SIPA1L2, RELCH, SMG7, BLTP1, NUP98, ZBTB16, NAV3, RRBP1, TMOD3, USP9X, NCK2, MSN, AGO4, SENP5, CD84
